Gene lists read by software from the paper's tables and supplementary files (Rummagene). Names were converted to human gene symbols, whatever the organism studied; row order is not kept.

Genes (20): PTPRC, CYBB, CPD, SPN, SLC3A2, ITGA5, ANPEP, TFRC, ATP1A1, SLC1A5, LNPEP, ITGB1, HRNR, ITGA4, ABCC4, BSG, ATP6V0A1, PTPRA, ABCC1, SLC4A7
Column: biomolecules-15-01243.nxml-Table_1-Gene

Paper: PMC12467718
